Paper: PMC13771027
Gene lists read by software from the paper's tables and supplementary files (Rummagene). Names were converted to human gene symbols, whatever the organism studied; row order is not kept.

Column: 41467_2026_78441_MOESM4_ESM.xlsx-Supplementary_Data_2-TFs
Genes (30): SPIB, IRF4, SOX4, EBF1, MYB, CEBPB, ERG, GFI1B, ETS1, IRF8, EGR1, MEIS1, BACH2, FLI1, SPI1, LDB1, STAT5B, KLF4, BCL11A, GATA1, RUNX2, BATF3, CEBPA, NFE2, GATA2, KLF1, MAFB, TAL1, IKZF1, MECOM

Column: 41467_2026_78441_MOESM4_ESM.xlsx-Supplementary_Data_2-Lineage-driving_TFs
Genes (10): PAX5, EBF1, SPIB, MEF2C, POU2F2, FOXO1, TCF3, IRF4, SOX4, IKZF1

Column: 41467_2026_78441_MOESM4_ESM.xlsx-Supplementary_Data_2-Unnamed_7
Genes (10): JUN, FOSB, FOS, SPI1, KLF4, CEBPB, MAFB, IRF8, EGR1, CEBPA

Column: 41467_2026_78441_MOESM4_ESM.xlsx-Supplementary_Data_2-Unnamed_8
Genes (10): GATA1, TAL1, KLF3, NFE2, ZFPM1, KLF1, GATA2, BCL11A, GFI1B, LDB1

Column: 41467_2026_78441_MOESM4_ESM.xlsx-Supplementary_Data_2-Unnamed_9
Genes (5): IRF7, SPIB, TCF4, IRF8, IKZF1

Column: 41467_2026_78441_MOESM4_ESM.xlsx-Supplementary_Data_2-Unnamed_10
Genes (6): IRF4, SPI1, BATF3, CEBPA, CEBPB, IRF8

Column: 41467_2026_78441_MOESM4_ESM.xlsx-Supplementary_Data_2-Unnamed_11
Genes (6): NFE2, TAL1, FLI1, GATA1, GFI1B, MEIS1

Column: 41467_2026_78441_MOESM4_ESM.xlsx-Supplementary_Data_2-Unnamed_12
Genes (5): TCF3, IKZF1, EBF1, SPI1, RUNX1

Column: 41467_2026_78441_MOESM5_ESM.xlsx-Supplementary_Data_3-Human_T-cell-depleted_bone_marrow_data_NaiveB; 41467_2026_78441_MOESM5_ESM.xlsx-Supplementary_Data_3-Unnamed_3; 41467_2026_78441_MOESM13_ESM.xlsx-Supp_Figure_12-Unnamed_2
Genes (105): RBPJ, FOSL2, IRF4, STAT1, FOXO3, CEBPD, NRF1, FOSB, RUNX1, RUNX2, NFATC1, RORA, SMAD2, ZKSCAN1, BCL6, NFIC, RFX3, PBX1, FOXJ3, ETS1, LEF1, ZBTB7A, ELF2, JUNB, ERG, SP3, NR6A1, ATF2, STAT5B, NFE2, AHR, MBD2, EBF1, POU2F1, BCL11A, SP4, HLF, KLF1, KLF3, JUN, MXI1, HIF1A, E2F5, MITF, POU2F2, SOX5, TCF4, NFE2L2, EGR1, FOXP1, SREBF2, KLF9, ZNF680, NFATC3, MEF2C, ESR1, NR4A2, KLF4, CUX1, NFIA, BACH1, ZNF121, IRF1, E2F3, CTCF, FOXO1, TFDP1, NFATC2, MEIS1, SPI1, FLI1, TCF3, REL, RXRA, RFX2, SMAD3, ZNF331, CEBPB, ELF1, E2F2, SPIB, ZEB1, SOX4, TCF12, ARID5B, NFKB1, MEF2A, STAT4, PAX5, MECOM, ETS2, IRF8, PBX3, CBFB, THRB, NR3C1, GATA2, BACH2, TCF7L2, FOS, KLF12, STAT3, IKZF1, KLF6, MYB

Column: 41467_2026_78441_MOESM8_ESM.xlsx-Supplementary_Data_6-Human_kidney_injury_data_TAL; 41467_2026_78441_MOESM8_ESM.xlsx-Supplementary_Data_6-Unnamed_3
Genes (54): EGR1, HIF1A, ESRRG, EPAS1, ZNF680, TCF12, ETS1, FOXO1, SOX4, TFAP2B, NR4A1, PBX1, POU2F1, KLF5, ZEB1, MBD2, BHLHE40, TEAD1, RFX3, NR3C1, STAT3, THRB, TCF7L2, SMAD3, CEBPD, CUX1, FOXP2, RUNX1, RORA, JUN, KLF9, ELF3, TCF4, KLF12, EHF, NFATC2, NFIC, NFYC, NFE2L2, FOXP1, ESRRB, KLF6, MITF, PPARA, MEF2A, BACH1, GRHL2, NFIA, MECOM, REST, ZNF586, NR6A1, HNF1B, FOXO3

Column: 41467_2026_78441_MOESM13_ESM.xlsx-Figure_3b-Figure_3b_TF_ternary_lineage_specificity; 41467_2026_78441_MOESM13_ESM.xlsx-Figure_3e-Unnamed_1; 41467_2026_78441_MOESM13_ESM.xlsx-Supp_Figure_10c-e-Unnamed_1
Genes (104): KLF12, NFIA, NFE2, ZNF680, RUNX2, FOXP1, THRB, POU2F1, FOS, REL, HIF1A, IRF8, KLF3, EBF1, NFKB1, PAX5, BCL6, FOXO1, MECOM, NFATC3, ZEB1, RXRA, ATF2, FLI1, RFX2, RFX3, SP4, PBX3, JUN, NR4A2, FOSL2, ESR1, STAT1, MEF2A, NR6A1, STAT3, ZKSCAN1, ELF2, TCF4, STAT5B, FOSB, ELF1, PBX1, MEIS1, TFDP1, MEF2C, E2F3, NFE2L2, RUNX1, ETS1, KLF9, MITF, CUX1, ZNF121, SOX4, IRF4, TCF7L2, EGR1, SOX5, NFATC1, CBFB, NR3C1, ARID5B, MBD2, SREBF2, NRF1, SMAD2, E2F5, NFATC2, TF, KLF1, ETS2, GATA2, ERG, E2F2, CEBPD, KLF6, ZBTB7A, RBPJ, RORA, BCL11A, ZNF331, SP3, NFIC, BACH1, HLF, TCF3, JUNB, STAT4, MXI1, SPIB, FOXJ3, TCF12, IRF1, POU2F2, IKZF1, KLF4, MYB, FOXO3, SMAD3, CEBPB, LEF1, CTCF, BACH2

Column: 41467_2026_78441_MOESM13_ESM.xlsx-Figure_3c-Figure_3c_TF_target_specificity
Genes (21): BACH2, EGR1, FOS, KLF3, KLF4, FOSB, GATA2, STAT5B, KLF1, IRF4, TF, CEBPD, BCL11A, PAX5, JUN, ERG, IRF8, ETS1, NFE2, SPIB, EBF1

Column: 41467_2026_78441_MOESM13_ESM.xlsx-Figure_4a-Figure_4a_RegFactor_TF_loadings_lag_loadings_and_degree_centrality
Genes (31): MECOM, EBF1, MYB, TCF7L2, IRF4, SOX4, ETS2, PBX1, TF, NFIC, FOXP1, RUNX1, MEF2A, ERG, LEF1, TFDP1, TCF3, RUNX2, E2F3, SOX5, FOXO1, NR6A1, MEIS1, PAX5, BCL11A, TCF4, PBX3, BACH2, MEF2C, RORA, E2F2

Column: 41467_2026_78441_MOESM13_ESM.xlsx-Figure_6f-Unnamed_2
Genes (17): SYNJ2, NFATC2, FOXP2, ITGB6, TEAD1, FAM110C, TRIM55, SMAD3, KLF5, TM4SF1, FOXP1, MECOM, GRHL2, LAMC2, KLF6, CD44, ZEB1

Column: 41467_2026_78441_MOESM13_ESM.xlsx-Figure_6g-Figure_6g_TAL_intracellular_signaling_summary
Genes (25): KLF5, COL6A1, ZEB1, LAMA2, NCAM1, THBS1, COL4A4, LAMC1, FN1, SMAD3, ITGB8, TF, KLF6, SDC4, RUNX1, ITGA6, ITGAV, COL1A1, FGFR1, SPP1, EGR1, COL4A3, ITGA3, CD44, TEAD1

Column: 41467_2026_78441_MOESM13_ESM.xlsx-Supp_Figure_8b-Supp_Figure_8b_CD34_pseudotime_method_x_lineage_similarity
Genes (78): ARID5B, RBPJ, SP3, NFKB1, RUNX1, E2F1, NFE2, IRF4, FLI1, RFX2, BHLHE40, HLF, SPI1, PBX1, SPIB, TF, TCF3, MEF2C, E2F3, NR6A1, ZEB1, FOSB, SOX4, NFATC3, FOXO1, RUNX2, NR4A2, JUN, IRF8, IRF7, ERG, TCF7L2, KLF1, EBF1, DPT, NFIA, LYL1, ELF2, ZNF121, MEF2A, FOXP1, KLF6, RFX3, STAT5A, NR2C1, STAT3, JUND, ZNF274, PPARA, MYB, USF2, MECOM, THRB, YY1, ZNF490, NFIC, MAZ, BCL11A, ZBTB7A, FOS, MEF2D, MBD2, GATA2, CEBPA, RORA, TCF4, IKZF1, CTCF, GATA1, MYC, FOSL2, TFDP1, NFATC2, AHR, ATF4, BACH1, NR3C1, MEIS1

Column: 41467_2026_78441_MOESM13_ESM.xlsx-Supp_Figure_10c-e-Unnamed_5
Genes (12): EBF1, NFE2, KLF1, IRF8, EGR1, CEBPD, GATA2, BCL11A, KLF4, IRF4, PAX5, TCF3

Column: 41467_2026_78441_MOESM13_ESM.xlsx-Supp_Figure_14a-Supp_Figure_14a_TAL_TF_degree_centrality
Genes (55): RORA, RUNX1, PPARA, NR4A1, TFAP2B, TEAD1, NFE2L2, NR3C1, NR6A1, ESRRG, FOXP2, KLF12, MECOM, NFYC, HIF1A, NFIC, NFIA, TCF7L2, MEF2A, ZNF680, SOX4, REST, ETS1, EGR1, BHLHE40, FOXO1, ZNF586, BACH1, KLF5, STAT3, ESRRB, CUX1, TCF12, RFX3, TCF4, EHF, EPAS1, FOXP1, POU2F1, TF, KLF6, SMAD3, CEBPD, ZEB1, MBD2, PBX1, MITF, KLF9, GRHL2, THRB, HNF1B, ELF3, FOXO3, JUN, NFATC2

Column: 41467_2026_78441_MOESM13_ESM.xlsx-Supp_Figure_14e-f-Unnamed_2
Genes (63): NR3C1, TFAP2B, PBX1, NR6A1, NFE2L2, ACACB, EPAS1, WNK1, EHF, MBD2, ACSS1, ESRRG, NFYC, BACH1, RORA, NFIC, BICDL1, MEF2A, SCN7A, ZNF586, JUN, ESRRB, FOXO1, KLF12, PPARA, SOX4, BHLHE40, STAT3, ZEB1, SMAD3, REST, RFX3, TCF4, TMEM207, KLF9, CEBPD, POU2F1, EGR1, TMEM52B, FOXP2, NR4A1, CUX1, FOXO3, KLF6, HIF1A, THRB, UMOD, TEAD1, MECOM, GRHL2, ZNF680, TCF12, TCF7L2, HNF1B, NFATC2, FOXP1, DACH1, ELF3, NFIA, ETS1, RUNX1, MITF, KLF5

Column: 41467_2026_78441_MOESM13_ESM.xlsx-Supp_Figure_16b-Unnamed_1
Genes (15): ZEB1, TF, RUNX1, ITGB8, KLF5, TEAD1, ITGA3, SDC4, ITGAV, KLF6, FGFR1, ITGA6, EGR1, CD44, SMAD3
